Paper: PMC13530127
Gene lists read by software from the paper's tables and supplementary files (Rummagene). Names were converted to human gene symbols, whatever the organism studied; row order is not kept.

Column: v1.xml-Table_1-Symbol; v1.xml-Table_4-Criteria
Genes (7): C6, C7, C2, C3, C5, C9, C4A
